Source: Rummagene, which extracts columns of genes from supplementary tables. Genes are given as human symbols even where the study used another organism, and not in the table's order.

Genes (1212): MGST3 DVL2 CCIN ZP3 INA LYPD1 SEPTIN11 LZTS2 RNF166 CHAF1B CMTM7 MORN1 RPLP0 ITGB5 KCNK13 GBP2 ABHD6 TRMT1 NENF LYRM1 EMC10 AFAP1L1 ZBTB12 NABP2 TRIM46 DLG3 DUS2 PCDHGA8 FBXO36 WIPF1 RHOBTB1 LRRC8D KIFC3 ENHO TUBA1B MAN2A2 ABCA7 HSF2BP GUSB TBL1XR1 PIWIL4 SMIM14 PIP4K2A LBP IFNAR1 FLNC THBS3 RADIL DAZAP1 PDE4B GAP43 DAB1 STK26 RPL23A COLQ INPP5E PDE11A NUDC GABARAPL1 KANK1 SLC6A9 ATP6V1F KIF19 FKBP1A MN1 FTH1 ODC1 B4GALT4 CD302 ADGRE5 OVOL2 IFRD2 PLVAP LIX1L ID1 RHEBL1 COQ8A GPX1 TNFRSF25 DPM2 SLC38A4 AEBP1 E2F1 VHL PPP2R2C THBS4 WDR13 H4C14 RBX1 RUVBL1 RIMBP2 PCDHGA11 ARHGAP1 CXCR4 REST GNAZ SLC9A5 IGF2BP2 SS18L1 PTPRG TIFA RAPGEF2 SCARB1 AKR7A3 MIF HMGXB4 TDRP TPBG CPN1 PACSIN1 OLFM1 EPHB1 SERPINH1 MOV10 RASGRP2 FLOT1 FJX1 PCDHGB7 KIRREL1 REEP2 GLB1L3 USP2 UHRF1 BNC2 TRAPPC9 SERPING1 CORO1A DNM3 DPP6 CCDC125 USP4 MGAT1 LAMC1 NDUFB11 MICU1 MEIS1 TCF7L1 CR1L EMP1 PARP9 DPYSL5 SCD5 TLR3 PENK HAAO ENKD1 IL11 PPIL1 TJP1 MFSD6 NDUFB10 CDIP1 PELI2 FGD4 FKBP11 FMNL1 GSTT4 IL33 TMEM158 DNAJC5 PFN1 DPYSL2 TNIK HSCB HOXC5 GOT2 CELA2A NAAA EFEMP2 SPTBN2 MAP1S CALML3 DYNC2LI1 PHLDA1 RPL18 TJP2 RPL41 WSCD2 TNIP1 SDF2L1 PLEKHH3 DCAKD ACTB TMEM54 DGKZ RPRML IRS2 LGALS8 RASL11A SSBP3 FMOD OPTN ENTPD4 PHF21B SULF2 GALNT7 SPAG8 HR RPL11 LIMD2 TFAP2C LXN TMC7 SREBF2 MYPOP ACTG2 MAGEC2 CACNB3 CALM2 SFMBT1 GSR TMTC4 EPB41L4B DTX2 TGIF2 AHI1 CSF2RA TMEM150A ABCD2 GPATCH2 PCP4 POLG2 DLX3 DPEP2 TFAP4 LAMA1 FSD1 RPL15 IFI44 FSCN3 EDF1 ISYNA1 PPM1G TNFRSF9 PPAN H2AC15 MEF2B PYGL LEF1 FZD2 ARHGEF25 MBD3 DLX1 MMP9 CCM2 KCNH2 PCBP3 ALAD PCDHGA2 CMKLR1 SFRP2 HOXD3 PHGDH COX7A2L TUBG2 UPP1 NDUFS5 ALG13 ALPL F2RL1 AK6 CKB RNF126 CLDN11 RAX FAM131B TMEM132E ENPP3 MYL9 CARM1 RPS15 ANXA5 MGAT3 RPS3 ADAM19 KLK8 GTSF1 SMPDL3B RPL39L NCAM1 PANX2 MACROH2A2 IRF1 KLK10 PHC1 RPL10 TENT4A CREB3L1 USP22 MFGE8 PRKAR1A FNDC3B LDHA GAS6 RPL27 TGIF1 FLNA COPRS DYNLL1 RPL10A GHITM JUNB PATZ1 LIPG NAA50 SCARB2 TAFA5 FHOD3 HSPA1A ETV4 CABLES1 PKIG ARHGEF15 SLC44A1 PCDHGA3 TNFSF12 LRWD1 FAM3C MMP17 DGKA HBP1 RNF167 FSTL1 KLHL36 LHPP DUSP5 CTIF SH3PXD2A RAB3A SDCBP THY1 EIF3H ADCY1 COX7B UNC13D CHAC1 CNNM1 TRAF4 HPCA TXNRD1 LHX2 HSPB1 UPK1B CLCNKB RGS5 RPL17 B4GALT2 NAB1 MIDN HOXC4 ISG15 TBX4 DYRK1B SKAP1 NPPC GNAQ FSCN1 PIM2 ZBTB16 PCDHGA12 FBXO25 MED14 POU5F1 ICA1 HOPX GPC3 KIRREL3 ADGRG1 RFFL ITGA6 PTCH2 SOX8 CDK4 ARF6 HEY1 SMIM3 IL3RA AKR1B1 KLF7 MEST PPIB TRIM27 HYAL3 IQSEC3 ETV5 SIVA1 SPRY4 RTN1 PSME2 SATB1 RHOG RNF19A HS3ST1 TGFB1 HAX1 ETV3L SUMO3 CBX7 ATP5MC3 GEMIN8 HS3ST3B1 MRPL27 APOC1 RAB2B ID2 LRCH1 PTCH1 SLC1A5 AQP9 ZBED5 RPL18A NGEF ENC1 FBXO41 RFC3 CDC50A KLHDC10 ST6GAL1 GFRA1 CAMTA1 CNTNAP1 IL17RD GPX4 SP9 PCDHGA1 PLAAT3 PADI3 CENPM KRT27 ADO FCRLA ITPR1 TRABD MXI1 TGFBR2 FXR2 SNRPF PRMT7 GPX2 CHN1 EIF2AK3 TKT NDUFA7 CALN1 ADGRF5 SCG3 OSGIN1 TLR6 ETFBKMT RCN3 TEKT1 MYL12B TAPBP TLCD1 FDPS KAZN ZSWIM4 PIWIL1 CEP104 BCL6B NOC4L LAMC2 NR4A2 CPA2 LYRM9 MCAM MAP3K8 ARHGEF3 ADAMTS10 TCF3 JAG1 RPL31 XPNPEP3 TXLNB FOSB SNRPC ADCY6 CRABP1 NFKBIL1 SMCO4 ATP7B ORAI1 LHFPL2 NPHS2 B3GNT2 S1PR2 CCK DUSP4 LHX8 NFKBIA PTPRK SCHIP1 MYCN GNAI2 EVC2 DALRD3 MYO16 POLDIP2 ZFP36 VIPR1 SDC4 APEX1 B2M CDH1 APOE GPRC5C ZBTB7C F2 MYO1F PTPN13 RCAN1 BATF3 GRN NDUFAF3 NCMAP NHERF1 GNL3L FOXO4 PCSK9 LGMN MAFF GSN PAFAH1B3 SYK PXK RNF7 NUDT9 RASSF8 NOS3 GRM4 SH3GLB2 NUPR2 MAML3 PIGX STRADA C1QL1 TFE3 FKBP2 SDF2 RBFOX3 PNPLA1 PFKP AP3M2 KLF2 BMAL1 BCL2L1 REEP1 TMEM98 STARD8 SLC38A1 RIGI SNAP91 LRRC8C PHF19 CSF3R TRIM44 MCM7 ELOF1 BHLHE23 TOX2 RFX1 ANPEP LCN2 PRKCQ PCDHGA5 GRAMD1A NOTO ANXA3 CDCA4 PRDX6 ARHGDIA MMP3 ADM RAB15 BCL7B SLC43A2 COL4A1 CHEK2 UCP2 TCL1A VGLL4 WWTR1 AIG1 PIH1D2 NR4A1 RPL34 RBPMS TSPAN5 DDX19B FANCB IFITM2 SPINT2 TPRG1L TFCP2 STS RNF125 PAQR6 PFDN1 XPOT MPZL1 YPEL4 UTF1 PLAAT5 GNG8 KCNH3 NAB2 LIMK1 GGT7 MED25 PPEF2 LONP2 RRP9 SNRPB RAPGEF3 B4GALT1 NDUFA11 KLHL29 RPL14 CLIP2 IER3 CCDC120 NFKB2 BIN2 CDKN2A ID3 MKRN1 KIF26A SLC22A25 PSMB10 TTC5 PDZD7 MRPL17 LYPLA2 CCDC28A LEPROTL1 REPIN1 BEX3 SERPINI1 NNAT NPTX1 HDHD2 CLASRP GTPBP2 RBM38 NACC2 HMG20A SERPINB2 RASGRP4 GART ABCB8 AGAP3 CLIP4 CCDC60 FCHSD1 NANS TRAP1 ELK1 LGALS3BP PLXND1 ARHGEF9 UROD RIN3 PERP SRPK2 PCP4L1 NDRG4 TIMP1 GRIPAP1 FBXW4 YPEL2 PYCR3 MEOX1 CCDC124 CLMP DMTN RCSD1 FXYD6 EXOSC5 LINGO3 GTF2A1 CX3CL1 TBXT ACY3 BDKRB2 ARHGAP18 LPCAT4 ALKBH2 DLL3 PGAP4 MMP14 TOR4A SERF2 TANC1 PCBP4 TMEM164 SLC25A28 S100A11 ERF GALNT2 PHYHIPL VPS54 SLC30A3 GET1 FOXA2 DCDC2 ADCY7 CSNK2A1 FGD2 DAG1 TRIB1 SORCS2 ZMYND8 PSD PAIP2 CITED2 KLK13 UQCRQ MAPK12 SERPINE1 MRC1 ASS1 ZFP36L1 AFF1 BMP7 GIP ACP6 MATN4 MAPK11 PRR19 PDGFB PIANP NUDT3 RASGRF1 PLCD4 NCAN ZFAND3 RACK1 SFRP1 SLC75A1 MAGOHB TAGLN2 BCAS2 HSD17B8 RANBP1 ST6GALNAC3 RBMS2 SEMA3F CDK17 PTMS IGSF8 ARF3 REXO2 PHLDB3 COX5B CYB5A RABAC1 ID4 STIMATE ELMO1 CCDC40 APOD TRIL PLXDC1 PRICKLE1 SIAH2 EFNB1 DBNDD2 DHH COPS7A TUBB2A JPH3 PVR TSR2 HS6ST1 DDR1 CPLX2 UBA52 PSMA7 CRYGA TIMM13 GNG2 FARP1 CTXN1 BCOR KDR PPP1R15A OAF CAPN8 FAM43A WAS FOXA3 BICDL1 TAL1 EMB ZFP36L2 EFNB3 ASMTL CASP3 CCDC71 AGAP2 MECP2 ATG101 VIPAS39 DRAP1 TMEM63A MPPED1 PIK3CD DKC1 HESX1 TMEM160 SRF FOXP1 TACC2 CD9 CCDC61 BASP1 RFX2 ALDOC EVA1B B3GALNT1 ENG TUBB2B SMOX NDRG2 TMBIM6 NPC1L1 PECAM1 LASP1 KCNG2 ARHGAP45 DCUN1D1 CDK2AP2 LTBP4 EEF1AKMT1 GADD45GIP1 SPCS1 EPAS1 CHST12 RAB11B IFITM1 CBR3 PRKAR2A GET3 PLA2G12A ARHGAP31 ATP5IF1 PROCR TDRD5 RBM10 TOMM40 ATP1B2 ANKS1A SOX9 SEPTIN6 STARD13 FCHO1 SPARC PIP4K2B MRRF TPM3 RAB25 POLR1D TWF2 UBXN1 PUF60 PIWIL2 ING2 ZBTB45 GPSM3 CTSH SFXN5 JAK1 MAP3K3 PGLS CLDN3 SHC3 OBI1 PRKRA PDXP IRX1 RPL28 CTBP2 RETREG2 UNG COX5A PYGM HES6 PIP4P2 ADTRP CLDN17 NPC2 LIF TMEM130 EGR3 QPRT HSPE1 ETS2 IRF2BPL TRIM5 UMPS COL6A2 USF1 LPCAT1 HM13 RHOJ TECR PHLDB1 FBXL19 GYPC IRX2 CASTOR1 NSG1 ABHD4 ECM1 MROH7 GPAT2 REPS1 TIAM1 NSG2 NID2 BLVRA EGFL8 TEC UBE2T NPEPL1 C3 NOS1 FLOT2 IGSF21 ATP1B1 ELL3 RTP4 CDH3 KPTN FAM178B STBD1 RPSA TREML1 NANOS3 DYRK3 BIN1 PDCD1LG2 EGR4 NYAP1 ASB13 GSTP1 PCDHGA7 EMP3 PCDHGA9 SPN PADI4 MICAL1 CCND3 KCNC2 PFKM AIP FREM2 FZD10 AMPD2 NANOS2 TWIST1 HMOX1 RAB13 CKS2 SMIM22 TUBB CHGA HOXC8 LAT TCF7L2 RAVER2 ARID3A ARL8A SPINT1 PNPLA7 BICDL2 ACP1 CARMIL1 DACT2 ESRP1 RPA1 MYL12A PBX1 NR1D1 FGFR3 BHLHE40 ACTN2 DENND2D ELK3 F3 CNTFR PDZRN3 CHCHD6 ADRA2A CRKL ENTPD7 SH2D3C KCNA1 CELA1 RPS29 CDCA7L SLC29A1 AK1 GPC4 RPS19BP1 DCTN6 RNF44 HIRIP3 HPSE GSS RBPJL WRAP73 LGALS3 ARL4D SF3B5 CYP2S1 EIF3F LIPA TP53 FAM163A OTX1 POU3F1 LMBR1L ELOA EHD2 MGAT4A CLDN4 FBP1 POLR1C PAK2 STAT5B BCKDHA RET CHD1 SLC67A2 TMED9 SALL2 CTDSP1 RPS11 CSK ACBD6 TAT TNRC18 KANK2 EGR1 FOXK1 CARS2 DMRTC2 POFUT3 JPH2 DLG4 TLNRD1 FRZB PDGFRA SP110 GPNMB PXDN NT5C GARIN5B VASP COX8A EMD ANXA11 DUSP1 CLCC1 LSM2 ERG VANGL1 NEBL COL18A1 FBLIM1 SPOCK2 IGFBPL1 ACO1 LHX1 PCCB PMAIP1 TCF15 FHOD1 ATOH8 NMI STK40 FOXI3 CASQ1 IFT122 MSN AFF3 NCKAP1 PRNP THAP3 ARL3 PCED1B SOX12 LSM4 PCYOX1L CYTH4 SHISA5 LY6H EFNA2 RAD9B PALD1 GREM1 DBN1 SSBP4 UBASH3B PROSER1 AIMP2 LDB1 CBLN1 RBM43 VASN DTX3L SHMT1 PELI1 ZNF219 MEA1 CORO1C ZMYND19 ARG2 SELENOI LMAN1 IER5L G6PC3 ZNRD2 C1R DLST MVB12B SLC66A2 DUSP6 CTNND2 ZCCHC12 CFAP45 NKX3-1 XPNPEP2 CSNK1E SPAG7 ITGA8 HSPA1B TMC8 BTD IGF2 ARHGEF1 BAG2 RPL35 DKK3 H2AZ2 WNK4 IRF2 BMP4 ACTRT3 LMNA SMPD2 RPL19 HMGB2 B4GALT5 HIP1 P2RX7 TBC1D8 ARID3B SELENOM PRMT2 STAT3 MRC2 PCDHGA10 SMTN SLC38A3 TMPRSS9 NONO CRIP1 TMEM132A NQO1 GPR137B METTL25 CDC42EP4 GNGT2 LRP5 COL13A1 SALL1 TRIM6 NTSR1 ARHGAP8 CASP2 SNX33 NRTN PSAT1 NUDT6 KLHL5 ZDHHC14 CAMSAP3 GFRA2 PINK1 NUP62 PTGFRN SIX4 CTF1 MNS1 CST3 ZYX SGK1 UBE2L6 KCNB1 CAVIN1 FBXO21 APOBEC3B KANK3 ASB9 TRIM29 NT5DC2 SIPA1L2 ILKAP NELL2 OGDHL
Column: mmc2.xlsx-Rat_USg_Enriched_C1-FEATURE_NAME_2
Caption: Table S1. Rat Spermatogonia Differentially Expressed Genes, Related to Figures 1, 4, 5A–5C, 5E, 5F, 6B and Table 1

Genes (340): CCDC124 RCN3 B3GNT2 RETREG2 MMP3 FXR2 HMGB2 ATP6V1F SELENOM FHOD3 VPS54 DMRTC2 CD302 MGAT1 MYL12A ORAI1 DCDC2 LAMC1 ANXA3 G6PC3 NDUFB11 CALM2 SERPINE1 NCAM1 GNG8 PENK SCARB2 GRN RFX2 SMPD2 MMP14 NFKBIA SRF WWTR1 BHLHE40 ARHGEF3 DHH CFAP45 PHLDA1 ARHGAP1 UCP2 AFF1 FBP1 ATP5IF1 CHAC1 COL6A2 GSTP1 ALPL DLL3 OPTN NABP2 NCKAP1 CLCC1 MICU1 ID4 SMIM14 RADIL F3 RNF166 DNM3 NENF SPARC TMBIM6 ANXA5 CCDC40 RPL35 BEX3 MYL9 B2M LIMD2 ELK3 DAZAP1 SDF2 RNF19A POLR1D IFT122 ID2 DYRK1B NSG1 RTP4 PIWIL2 NDUFB10 RPL15 ATP1B1 CITED2 RPL10 ETV3L RAD9B KLF2 ARHGDIA TP53 EGR3 BASP1 DPYSL2 IFI44 ELOF1 ABHD4 IFITM1 BAG2 ENPP3 NR4A2 LMNA SPRY4 ABHD6 UBASH3B IL3RA MKRN1 HIRIP3 CBR3 PHYHIPL GLB1L3 HSPA1A GTSF1 MAGOHB LRRC8D STRADA LCN2 ENG IFITM2 NPEPL1 AK6 RNF167 CAVIN1 LIF HMOX1 ILKAP GNAI2 SPAG8 TUBA1B RASSF8 CHCHD6 GPNMB PLAAT5 UBE2T FGD4 NR4A1 DYNC2LI1 BTD ARF6 LDHA ZYX ELOA CCK BCL7B ADGRF5 DLST UBXN1 RPL23A TBL1XR1 ITGA8 OAF CYB5A TDRP SLC1A5 CCDC60 CLDN11 FLNA SFMBT1 FZD2 CX3CL1 FSTL1 NMI SLC30A3 EMP1 REEP2 EMC10 EMP3 EGR1 ZFP36L1 PXDN FAM178B TEKT1 MXI1 JUNB MAN2A2 PIH1D2 RPL11 YPEL4 RAB13 PCBP3 APOE DDX19B JPH2 DCUN1D1 MFGE8 GNG2 USP2 ECM1 TAGLN2 PRMT7 SMTN TNIK SERPINH1 HSD17B8 ADO RPL10A RBPMS MAP3K3 PBX1 AHI1 PFDN1 LEF1 NFKB2 CTBP2 CDK17 CTSH COL4A1 ATOH8 DAG1 MMP9 KANK1 TGIF1 AQP9 ADGRG1 HDHD2 NUP62 ENKD1 TKT FBXO36 NUDT9 LIX1L TUBB COL18A1 VASN PROSER1 HSPB1 IER3 DUSP1 ATP5MC3 S1PR2 SLC29A1 RPL17 PFKP RPS15 ID1 SERPING1 NHERF1 SLC44A1 PIWIL1 LGALS3 DDR1 ZFP36 HOPX EFNB1 RABAC1 IL11 TAL1 CLMP PDGFRA DRAP1 PRICKLE1 NDUFAF3 UPP1 PPM1G PVR PDE11A GABARAPL1 PRDX6 CHD1 RIGI PPIB SLC25A28 SPCS1 CEP104 ST6GAL1 PLAAT3 TLR3 HS3ST1 SOX9 H4C14 AKR7A3 CARM1 SERPINB2 SGK1 SLC66A2 NQO1 SP110 ADCY7 VIPAS39 IFNAR1 ISG15 TIMP1 MNS1 BCKDHA ETS2 ING2 GNL3L ADM ID3 CDC42EP4 SKAP1 BCL2L1 RCAN1 ISYNA1 PTMS HS6ST1 EXOSC5 B3GALNT1 TRIB1 KANK2 LRRC8C ADAM19 GBP2 STAT3 C1R LASP1 SPOCK2 ACBD6 RPL39L FNDC3B EPAS1 PDZRN3 RHOJ HM13 EHD2 LGALS3BP S100A11 LIPA EMD MORN1 IRS2 SCD5 CKB TFE3 LYRM1 SDF2L1 GPX1 ARL3 ASS1 CCDC28A SDCBP MSN COX7A2L CALML3 CXCR4 FBXW4 DUSP5 CARMIL1 PDE4B FOSB
Column: mmc2.xlsx-Rat_USg_Spc_Enriched_C2-FEATURE_NAME_2
Caption: Table S1. Rat Spermatogonia Differentially Expressed Genes, Related to Figures 1, 4, 5A–5C, 5E, 5F, 6B and Table 1

Genes (536): FAHD1 RUFY1 SOHLH2 LIMD1 SLAMF7 FOXN3 MCMDC2 TAS2R13 MPP3 LYNX1 RAG1 QSOX2 IL21R TG NRG1 FBXO24 POLH KIT PLCH1 CHST1 PLSCR1 BCL3 LATS1 HYKK MSGN1 ATP1A4 LDAH MACROD1 CD48 UNC5D RANBP6 ADCK2 KIF1B CSDC2 PDXK KLRK1 TBCK OLR1 PGM2 KCNJ6 SCUBE1 SLC6A17 FAM161A C1S PPARA AGPAT5 MTUS1 OLFML1 CCL3 GIPC2 SLC27A6 MEFV PCDH11X ZDHHC7 GBA3 ST3GAL6 ALDH6A1 ABHD17B SERPINA6 NEXN GK CYP26B1 LRRN4CL GPR87 KLF15 TP53I11 JAK3 CFI XK ADRA2B ABCC12 CSN3 BNIP3 TMED7 RUNX3 MS4A10 MECR SLC35C1 PLCL2 RRAGC SLC5A11 SNX2 MKNK1 ROM1 NXPE3 MBNL3 BBOF1 ORM1 BRINP2 WNT9B SHC4 GNA14 TMEM9B KRT84 CCDC25 SRCIN1 H1-3 POTEG DCLK1 GNAI1 AGXT PCDH9 SOCS6 CACNA1F NGFR LMO7 MAL2 IL9R CCZ1B ZBBX CKAP4 NCOA1 ITGB3BP C4BPA RNF128 NRIP1 INHBA CCDC93 MLC1 NECAB1 SPAG9 TRAPPC2 ATP13A5 NAGS MPPED2 NR5A1 F13A1 EMCN ARB2A AP1M2 NAP1L3 KCND2 SCN9A NREP RNASE4 TMPRSS7 DMD EVI2B TTC9 ERI2 MST1 NXT2 DDAH2 LYZL1 TC2N CHRNA1 REC8 RTP1 SLC44A3 DBT CASQ2 VPS13A LRTM2 CLEC12A TBC1D24 MYO19 LAMP3 F2RL2 PLD2 MAP6 KLKB1 KIRREL2 CRISP1 MMD2 RAG2 FITM2 TLR8 MAP3K2 MEGF9 XIRP2 COL5A2 CRY2 LPL OLFM2 CDH6 ADD3 NDC80 MTMR10 BAZ1A PPBP DYSF CDK5RAP1 IFI30 EDA AIFM2 ABCB9 TRIM69 THBS1 SLC29A4 WDR91 SLC25A34 EPHA5 PLCE1 CLHC1 SLC16A3 KCNK10 GULP1 SORBS2 PHF7 IGSF6 DYNLT3 HPX CCR5 CNTN4 HAMP NDN SEPHS2 NNT RARB LRPAP1 KCTD16 PCYT1B EPS8L1 TMEM100 NRIP3 PLPPR4 TRIM2 TREM2 RFLNB HTR2A MOB1B RDH11 HPS4 CADPS ZFYVE28 SGCB ACSM5 UCP3 SHROOM4 ITGAM TCF21 HDX SLC35F5 GPX6 SATL1 PRKAA2 CXCR1 ADAMTS4 DMBT1 MYO18A CPAMD8 F10 TRIM43 RAB27A STAMBP ZFHX4 CNKSR2 TBPL2 ASIC4 AURKC STRA6 IL1A GDF11 USP49 MSTN COL11A1 TRPM2 THRB REM2 GPATCH1 IGFBP2 SLAMF8 GZMM RHOQ DPYD MCTP2 ACAN MST1R GDF9 C1D SLC25A44 ATOSB FCGR2B CHRDL2 FA2H NR2C1 FSCB NGLY1 RBP7 TENT5A CD247 ITGBL1 MCFD2 SLC25A16 GHRH AMBP FOXN4 ACADVL DUOX2 XCR1 TMPRSS11B CCR9 CGREF1 ITPKA CLEC4M TMEM196 IRAG1 BAAT LRRC73 FBXO4 PRR16 FRK DOC2A CSTA MID1 PARVG PDIK1L CYB5D2 CCDC33 TPSB2 CFB LONRF3 TGFBR1 ENTPD5 SNTB1 PLEKHM2 SLC26A9 ARFGEF2 HAS1 EFCAB7 TLL1 PKHD1L1 FMO2 TNFAIP6 CATSPER2 KCNMB1 PCLO DGAT2 TMEM135 ZNF445 LACTB2 NPHS1 ERBB4 SLC39A2 NTRK1 PCSK1 CORO6 F13B NR4A3 HIPK1 LAIR1 STEAP3 IRF4 TMEM126A MYO7A NCR1 PROZ LYN GP1BA PPP1R21 RMDN1 NEDD9 CYP26A1 RSPO1 METTL6 MOBP CDC42EP3 MERTK APOOL RNF141 HYCC2 ZNF292 PCDH20 NR2F1 CPT1B PRDM9 ELF4 DRC9 SLC39A9 PZP PRPS1L1 DCLRE1C NUDT15 DOCK8 PDPN AGO3 IQUB PCDH18 SELL TBX3 CLVS1 CDH9 SPINK8 SMPD3 RO60 SLC8A3 CCDC27 FADS1 P2RX5 P2RY14 GPHN NR0B1 MRGPRX1 SAA4 ZFPM2 TRAF6 EBF3 IQGAP3 TMEM45B PHLPP2 GRM7 RNF148 LRGUK TAF9B RNPEPL1 CPNE7 COL8A1 DCAF10 OTULINL ACACA VPS13D ARPP21 OBP2A CSN2 G0S2 MRAP AHRR SERPINB12 ATG4D NUDT12 SLC35A3 VAMP2 EBF4 AGPAT3 ASB12 RASSF5 RNF17 CYTIP CFAP210 CXCL2 PPP4R4 EIF2AK2 CD3G SCN4B ITGA1 ENTPD8 NT5E PAPSS2 FGD6 PRR11 RBM11 RD3L RASEF PCDHB10 ANKRD34B PTPRQ STXBP6 KCNE4 FMO4 BIK NR3C1 CREG1 ELOVL2 SLC2A8 CDC14A MYCBPAP TFCP2L1 ME3 GBP5 KRT34 NEUROG1 XKRX AK7 TSGA10IP SLC17A3 HS6ST2 LRP3 CMTM1 GABRA6 PMP2 CER1 TXNRD3 AP1S3 FAAP24 CMTM5 BTG2 ADD2 UBXN2A SPIRE1 TEKTL1 TAC3 THEM5 LETMD1 DNAAF4 CHPT1 HTRA1 ATP2A3 HOMER2 LRAT MET SPAG11B ZFP2 RPE MAP2 CDK14 SMAGP COX19 SFT2D3 SRD5A1 ALG6 CCN2 RMDN3 PTGFR PDE1A SOCS4 HINT3 GUF1 GLYATL3 TMEM25 POLQ ERO1A DNAAF11 ATP12A NRCAM STAMBPL1 PLAGL1 SNX19 ERBB3 SLC60A1 EMC7 ZIC4 CPEB4 TBC1D9 CDH17 MEIS3 MSLN CACNB4 SUCO NAT1 PANK3 TLR7 DHRS4 EFHD1 ASGR2 MNDA TAS1R3
Column: mmc2.xlsx-Rat_DSg_Enriched_C3-FEATURE_NAME_2; mmc4.xlsx-Rat_Markers-RAT_DSG_TOTAL_E_N
Caption: Table S1. Rat Spermatogonia Differentially Expressed Genes, Related to Figures 1, 4, 5A–5C, 5E, 5F, 6B and Table 1

Genes (112): FCGR2B NEDD9 TBC1D9 IQUB HAS1 HIPK1 LETMD1 TNFAIP6 RBM11 KCTD16 TSGA10IP NR5A1 C1S DCAF10 TCF21 MMD2 SPAG9 TAF9B RNASE4 QSOX2 HTRA1 ITGB3BP TRIM69 HTR2A UBXN2A TRAPPC2 ADAMTS4 TMEM100 AIFM2 APOOL DMD BAZ1A MNDA SEPHS2 FRK TRIM43 BRINP2 ZBBX RDH11 THBS1 ELOVL2 EMC7 DNAAF11 CFAP210 MCMDC2 PRDM9 NAT1 GULP1 NR4A3 AURKC PRPS1L1 SHC4 ABCC12 OLR1 POLH SPINK8 EFCAB7 NGLY1 AK7 CLHC1 SLC2A8 SGCB CD48 POTEG CMTM1 HPX PLSCR1 PDE1A CXCL2 TMEM45B INHBA HAMP CHST1 KCNK10 CDH17 PLPPR4 MYO19 BBOF1 CCL3 CFB MYCBPAP STAMBP G0S2 COL5A2 SUCO FBXO4 VAMP2 ORM1 DNAAF4 GBP5 EFHD1 PTGFR MST1 IRAG1 CATSPER2 CPT1B SNTB1 PHF7 LRGUK CDC42EP3 PAPSS2 AGPAT3 SLC35F5 SORBS2 DRC9 SLC16A3 CCN2 NT5E TG DCLK1 NR2C1 MYO7A
Column: mmc2.xlsx-Rat_DSg_Spc_Enriched_C4-FEATURE_NAME_2; mmc4.xlsx-Rat_Markers-RAT_DSG_SPC
Caption: Table S1. Rat Spermatogonia Differentially Expressed Genes, Related to Figures 1, 4, 5A–5C, 5E, 5F, 6B and Table 1

Genes (2211): ATP2B4 RESP18 PDE1A ADO GLUL OLFML3 GRB10 USP8 UBXN2A ADAM19 IL18 SLC25A4 DHRS7B ARL4C EIF4G2 FUCA2 HSPA4L SERPINB6 ERO1B GFPT2 ECHDC1 MOK ILF2 MMAA USP25 KLHDC1 ARRDC3 ROBO2 SRF ABCC12 TAAR1 HS3ST1 UGT1A1 PSMC3IP PBX4 SNRNP35 BLVRB FOSL2 FYB1 DRC2 ENTPD2 PPARG GATC TMEM119 TCTN1 RPL35 DAW1 MIB2 P2RY2 CXCL13 BBS1 ING2 TNFAIP2 RPS7 TCP11 NABP1 SLC25A28 PCSK4 GATM WIPF3 CALCB UAP1 GMPS CTSL ARMCX3 UBQLN1 PTPA PMP22 ATOH8 ORM1 LPAR6 ST3GAL4 HIPK2 KLHL7 VSTM4 MBNL1 TOM1 WAC SYNGR4 SDF2 GATA4 INKA1 VIPAS39 LAMP2 LGALS3BP NFKBIB NKIRAS2 NEK4 SLC2A1 JMJD8 ARID5B TGFB3 STRADA ST7 ABHD4 SAMD15 SPOP PIH1D2 PSMD7 MXRA8 KDM4B TMED4 CNTROB SLC8A1 TNFRSF1A JUND XPNPEP1 IQCB1 ZBTB32 HSPA5 ENO1 TPM2 CFAP126 LAMC1 HTRA3 PPM1K NFKBIA PPM1G PCNP SYCP3 WDPCP NAP1L5 BRINP2 WFDC1 CNTLN CCP110 SIAE PRELP DCTN3 HADHB ARMC9 B3GALNT1 DYNLRB1 PET100 EGR1 LEF1 IER5 ANGEL1 GPR137 SEMA5B HOOK2 LPAR1 CAPNS1 TEX36 DNAJC19 EIF4A2 COX20 HSD17B8 CD164 DRC8 RIBC1 HAUS7 PLAAT3 INO80C NCAM1 NR1I4 NFKBIZ H2BC17 BAZ1A SEC31B LHFPL6 BTF3 ACSL6 ELOF1 TEKT4 LZIC PLA2G7 DNAI7 DCAF8 STAG3 SIAH1 HACL1 GGACT RASL11B EGFLAM PLEKHA5 PLAAT5 YBX3 SDF2L1 ZC2HC1C FAM228A ENO4 TYSND1 DNAJB6 ASB4 ANKRD37 AFF1 LTBP2 MUSTN1 TUBB FGF7 SPMAP2 SP140 UQCRFS1 CDKN2B COL5A2 HAMP CPT2 ZFAND4 SSR1 B2M SAXO4 DYNC2I1 MMP13 PDE5A SIL1 RIBC2 DAPK1 TBC1D9 GBP4 TMEM175 HSPA1A LTBR MST1 LRRC8D DCN CSPG4 SGK1 NDRG1 PLA1A TMEM178A TGFB2 EFHD2 ARPC4 NAXE PRRX1 SCARB2 ASRGL1 DNPEP SRI PIGBOS1 SLC9C1 PDHA2 CSRP1 CLCF1 FHL2 SLC29A1 PEA15 LIPA CDK17 YPEL4 LRRC56 SLC39A10 SRRD GEM HOXD10 ADAMTS9 EMC7 FGR ELN HSD3B7 ANKMY2 CSNK2B USP2 RAB32 LCTL HORMAD1 MTCH1 PTN ALAS2 IFIT2 PHYH LASP1 CTSB PLSCR4 MARCHF11 PHLDA1 TCERG1 LMNA PRCP RNF13 MMD2 COL15A1 ACSS2 RTP4 SNRPD1 STAG2 MME HOXD9 IDUA TAGLN2 ZMYND10 HAS2 YBX1 PPOX GNAI2 PHKG2 MYCBPAP HAS1 LARP1B SNX7 TEKT3 CLCC1 ZBBX TUBA1A IRAG1 ZPBP NQO1 SETD7 PIGT CLTB SPATA18 LZTS3 EFCAB10 CCDC28A NECTIN2 CD68 CXCL6 WSB2 SLU7 TKTL2 P4HA3 GMPR2 SH3BP5 OSMR MYH11 PSMB2 TMEM232 CKLF DNAAF19 ARFGAP3 CEP70 CD200 ANXA5 CFB HOPX ATP5PD TCHP SYPL1 PSENEN FMR1 CIRBP COL4A3 ANKEF1 CAPN2 BTBD16 TBL1XR1 TKFC CCL7 DHH CGRRF1 ATL1 ATP5MC3 CDKL2 AQP11 CEP63 PCMT1 KCTD19 HDHD2 BCL2A1 RNF181 HBA1 DIO3 CDH17 CHD1 RSPH1 JUNB UGT1A6 GANC PHC2 ARL6IP1 AIMP1 USP13 MUC19 TBC1D5 POLE4 GSK3A PKD1 IFT56 DNAJC24 SPATA1 PSMA8 CDC42EP3 UBXN11 NR2C2 WDFY2 RPL29 FLNA NFIA ATF4 ADAMTS4 SUCO ITGB3BP SPHK1 PIWIL2 LRRC34 SPG7 JRKL MT1A QSOX2 SLC6A4 NME8 NCBP1 LRRC8C CETN1 MAN2A2 SDC3 NRDC SEMA3C MGST1 FNDC3B IFT43 EAPP DDX3X PLA2G2A PDE4DIP NUDT4 NDUFC2 SHBG TTC12 HMOX1 CCDC24 GNRH1 KITLG TF ALPL ZC2HC1A RIGI ELMOD2 C1S MAP3K10 KAZALD1 RCAN1 MNS1 ZFYVE16 CALM2 COPS5 WASHC3 OSR2 POLR1D STK36 DNAAF2 DNAJC27 SLC25A17 DEGS1 DDX19B CITED2 NUDT9 PSIP1 DNAJC22 CPD MINDY3 CERS3 FSTL1 CHDH MSL3 IK GPALPP1 GSTM5 STEAP4 ZMYND12 EDNRA FAM170A TAF1B PRKCB ACYP1 PTPN20 SOX6 TMEM18 XBP1 SLC1A5 FNBP4 RPL15 VAMP2 NAT1 CDH11 ABCB6 CEP85L PDE7B AKAP8L ACR ZEB2 STX11 COX6A2 LRP2BP UBXN6 SYCP1 RBM33 CYB561A3 ENKUR CTSK WWOX ENG PVR NPRL3 APP TTLL9 PELO MORN2 ADGRF5 TIMP3 CIAO2B CARHSP1 PMPCB NCKAP1 MYBPHL RNH1 GBA1 ASB1 ANKRD40 MYL1 PCM1 LYRM7 PBX1 HIPK3 FBXO6 TMSB10 NUCB2 NXN DNAJB14 HNRNPH1 COL3A1 CCDC60 MPZL2 FAM216A PDZD8 SYCE2 SAMD4A YOD1 MRS2 SH2B2 BICC1 LOXL2 CHRNE ABCA5 AGPAT4 BCAT1 SLC35F5 NFIL3 EHD2 TSKU HFM1 SYNPO FAM193B FCER1G LRGUK DCAF10 TACC1 BRD9 LY6E PPP1R11 MX1 GLIPR1 TNFAIP6 HTRA1 PDLIM1 ECH1 PARP3 DYNC2LI1 MAPKBP1 DRC9 MAGI2 FAM186B GPS2 SPAG9 TCF21 NME7 TINAGL1 DGAT1 MGP BAIAP2 MANF SNX1 CKB ANXA6 ATG9A BSPRY IRAK3 LYAR MORN4 CPT1A GSTA1 TWSG1 OPTN GRAMD1B UGT1A8 FBXO15 SEC11A CALML3 VCAM1 TMEM47 CALM1 UBL7 RAD9B NABP2 SPAG1 UBE2D4 OASL FYCO1 PLA2G2C ELMOD3 FAM227B ATF3 RBM11 IDH3G PTPRM BASP1 KIF9 SLC2A8 FXR2 FSTL3 SCLT1 TRAM1 UBXN8 PUDP PSMD8 HIGD1A RCBTB2 PDE4B EZR ASNS SLC13A5 TTYH1 DDIT3 CCAR1 TAB2 STK31 KLC4 MBD1 RIIAD1 ESPN ATF2 BBS2 RPGRIP1L AP1S2 ERGIC3 EFCAB7 YWHAH SPCS1 RAB13 SLC47A2 GREM2 HPX IFT80 ICA1L ZDHHC2 CTBP2 ELL PPP3R2 GPC1 DUSP5 VSIG1 PKIG ZNF496 TMEM263 TUBA1B DIS3L ORAI2 SLC19A2 TKT ACTR10 RASD1 PEG3 LENG8 IARS1 SMPX GNG8 METRNL TAX1BP3 TDRD6 CUTC CAST UPF3A RPS25 CXCL10 KCTD7 CYP27A1 STPG2 DYNC2I2 MYO7A TM2D2 CXCL16 STK25 TMEM200A TMEM37 HERPUD1 TMF1 GULP1 DEDD INHA CCT6B HMGN3 APOE AURKC ARL2BP ECM1 LRRC8B JUN TFPI2 GPX7 SMYD4 FOS FAM178B MEIOB PRDM9 TMEM179B VWA1 TCN2 LDAF1 TOMM70 IRGM IFIT3 ODAD4 ISG15 PDHB NPDC1 SOX9 TMEM117 CLGN AFF4 SLC25A24 TRIM43 SLC17A9 ID4 RNF32 EGR3 DNAJC4 ADORA1 NES IL6ST NUAK2 PPARGC1A CCDC124 NIBAN1 FBXO8 TPCN1 ACTR1A AIFM2 TES EPHA10 CD48 TG FKBP10 THAP4 OAZ1 SUPT6H HSPA2 IFT74 MORN1 CYB5R2 CLU AVPR1A CFAP36 TMCO6 CDC42 DNAI1 SORBS3 AK7 SSNA1 PIGV HBEGF LIAS IFI44 SRPX2 SLC31A1 MRPS18C DYRK1B DHRS1 TGM2 LMF2 ZCCHC2 COQ8B TAGLN TUBB6 TDRD1 BGN PDGFRA SKAP1 YIPF5 BCL2L1 FAM185A MDC1 ILF3 PXDN GRAMD1C SLC16A3 MOB1A WIPI1 PROK2 MSH4 CAMSAP1 FHOD3 ACBD6 PEX3 CD44 SDCCAG8 KCTD13 GNG2 RPS15 TMEM208 MED26 NPHP1 ATP6V1F VAMP4 TAF9B GTPBP1 CHMP3 DNAI3 VGF ADM TRMT2A UBE2J1 SMPDL3A TXNDC5 HSPB1 CFLAR BBS7 UBE2T RNLS SCLY FOXP4 DSEL FCGRT BIRC3 PLPP3 RSAD2 GPCPD1 NR4A1 SRP14 TTC23 BCL7B GSAP NDUFA12 SNCB ETS2 CDCA8 ERCC1 SOWAHC PLEKHA4 INHBA PTX3 TMEM45B UGT1A9 ANXA3 TRAFD1 KLF6 GPM6B ARHGDIA MGAT1 FBXW9 MSR1 PEX16 EDN1 CCDC87 GPRC5A CCDC148 HDGFL2 GGN ID1 DNAJC25 ZC3H6 GPR176 DNAAF6 PGAM1 CTBP1 LSR GM2A GPR83 DAD1 MAP1LC3A FMC1 HDGFL1 WDR62 GDA PGK2 DRC4 GAB2 DRC7 THBD RGL3 PDE4C TSNAXIP1 CLIC2 SPAG8 CBR3 ZBTB20 MT2A CDH8 IRF7 CATSPERD SELENOM TNIK SLC38A5 CLEC7A FKBP7 NEDD9 TUFT1 RASSF4 WDR48 LIMS1 HMGCS2 TOX POLE3 IFT20 SPTLC2 LRRC51 PDHA1 ACP2 SLC7A6 VPS54 KCNG4 TST SPESP1 LPXN RSPH9 CNTD1 DNAJC3 OAF SREK1IP1 VCAN MTFR1 STOM SIRAL2 MTMR6 TBCA PTPDC1 IFT172 SPATS1 PTTG1IP PGK1 AXL PTPMT1 MGLL DMC1 PGP DPEP1 MVB12A TTBK1 CCDC7 IL3RA LAMA4 CDK5RAP3 MMP14 PHOSPHO2 SYDE1 SERPINB9 UBXN1 HSPB6 DPAGT1 ARSA HYAL1 TTC8 MAP3K6 NUMB YJU2B TEKT2 FGL2 CREM SOCS2 MCAT BCL11A TCEAL8 MASP1 DGCR6 AAMDC CAPS2 PKMYT1 TRAPPC2 ATP6V1D NR2C1 SPATA24 IFT46 TRIM47 MDH1B DYNLT2 CCN4 B4GALT7 SDCBP PSMA2 DAZAP1 CCDC146 H2BC1 SSMEM1 RABEPK DIABLO ANGPTL4 TGFBR3 FAM227A PHF2 SPAG6 ST6GAL1 PTGS2 XDH GTF2H5 COX15 CYBA NTN4 SLC16A6 DLST ADGRG1 NR4A2 KANK1 CERK ERRFI1 BCAR3 STX12 NDUFAF3 NINJ2 KCTD3 NXT1 FAM229B FGFR1OP2 CCN2 TIMP1 AR PIWIL1 GSTM2 RNASEK CCDC172 HSPB7 RSPH10B LDHB ARID4A TATDN3 SFXN1 TRPS1 PRKCE POLR3GL SGCB PTMS STARD6 ARL3 TLR3 GSTP1 NSG1 SPP1 MDFIC SRGAP2 CSF1 EFHD1 OS9 GUCY1B1 ANO6 SARAF SRSF11 SEC23A PRMT7 SOD2 OLR1 SMPD1 CALD1 BBOF1 FCGR2B CCDC175 PPP3CA SLC66A2 PLA2G5 TMED5 DRAM2 CDKL3 PHC3 MAPK15 LGALS9 CRAT FBP1 MMP19 CD14 CCDC17 SNAPC2 BRDT CXCL2 CHRAC1 TRIM8 UBXN10 SMPD2 RPL39L CAV1 NEK11 RCOR3 ARX MAOA POTEG TEKT1 SERPINE1 DMRTC2 WNT4 AADAT ARHGEF40 LRRC41 MFAP3L NSUN7 TMEM45A FBXL13 ERLIN2 IL6 TEX101 RABAC1 PRPS1L1 FBXO36 TADA3 XPO6 CYB5A PLA2G4A RHOC G0S2 ODF4 LIX1L ZMYND15 BHLHE40 MEX3B MKRN1 TMEM202 MGAT4D SPDYA PPP1R36 TP53 BAG3 RENBP RNF123 TPM4 FZD2 FAM20C EXOC8 TGFA NR5A1 PAK3 PLSCR1 PLIN2 TNFRSF12A BBS4 SMC1A C1R ODAD3 ZFP91 COX8C BTBD1 LRRC27 TSPAN7 PLAT GK2 ASB7 LETMD1 SPMAP2L SPATA33 CSRNP1 CXCL3 ABHD6 RPL17 CYGB GLMP TPRN CCDC152 H6PD ETFA CPT1B EFNB1 IL33R DNALI1 SPATA4 CBR1 ROGDI ENTPD1 PRR13 FOXS1 STAT6 ERLEC1 LRRC63 MCMDC2 MAP1B STAT1 LGALS3 IFITM1 PFDN1 SPATA6 SUGP2 TFE3 PRRC2C MAGED2 CMTR1 IRF3 FBXW5 ROPN1L CTSH GADD45B FAM107B COL6A2 TCEAL9 UBR1 LSP1 DPEP3 EMC10 RNASE4 TGFB1I1 MED24 BLTP3B ODF2 ATRAID SH2D4A SLC25A20 MYO19 WDR93 PRDX6 UBE2L3 PTPRU SRSF5 AK3 SSX2IP IFT70A ZMYND11 VDAC2 AGBL5 SPARCL1 SYT10 QKI SHCBP1L ABHD8 CDCA5 ZBED3 THEM4 ZC3H14 PAM16 DRC5 IER2 PPIP5K2 PKDREJ GSTT1 ALAS1 CLDN11 EMP3 PNP ENPP3 DES FRS3 NECTIN3 NIT1 SPRYD7 AFG1L GALNT3 DDRGK1 NBL1 OTOG GTSF1 IFFO1 SH3GL3 IGFBP6 NARF UCKL1 ILKAP PALM2AKAP2 SHARPIN PTGFR AKT2 DPP7 PLAUR USP46 GNL3L E2F4 TIPRL IQUB RHPN1 ZNF461 AGO4 ACVRL1 PKIB PSMD1 TSPYL4 COMMD9 H3-3B COL7A1 OAZ2 RND1 ACTA2 TFPI TESMIN FBXO3 INCA1 TSPAN18 HMGB2 ZBTB3 ELOB TSPAN11 SLC35A2 AARD MBNL2 RDH11 AK6 ATOSA MAGOHB FUCA1 FBXW4 LIF TSPO IL17RE TNC TMEM115 DUSP2 PLAAT1 MYL12A MFGE8 F3 ANKRD10 DCPH1 SLC39A14 PENK SEPHS2 PHYHIPL P3H3 PTGES MARCHF2 BTD PDLIM4 SGMS1 SCNM1 INPP5K SPATA7 DAG1 SLC3A2 FAM3D VEGFA CCDC116 TUBB3 MXI1 NTPCR SNX14 DHRS11 MMP10 QTRT2 PLPPR4 USP16 RNF167 SMOC2 SEPTIN5 RORB PF4 MX2 SLC30A4 ZSWIM8 CREB3L2 PDE8A IGFBP5 COPS4 TSC22D2 MNDA LEKR1 TXNDC15 USP20 CLMP KCTD16 NDUFB10 EFHC1 LRRC9 CXCL17 SYCE1 NPM2 NT5E TMEM242 PFKL CRYAB S1PR2 FRK CEP131 DOK5 WWTR1 RGCC RASSF1 ASB3 OSCP1 RBM3 TARS2 C1QTNF7 PRICKLE1 ADAMTS1 MSRB2 PAQR8 ZFP36L1 DIP2C NUP62 GLB1L3 CHST1 FGD4 ALDH1A1 ADAM2 SGF29 TMEM176A GADD45G COMMD4 ANKRD42 POMT2 STK39 VCF1 ELOA UPP1 CHAC1 NEU1 VCL BRD8 SPATA2L VPS28 TSPAN17 CDC42EP2 CXCR4 AUP1 DPP8 AGPAT2 PROSER1 CCNE2 SNAI1 DYNLT2B MYADM SPATA22 MYL9 RAB8B IFT57 AHI1 MAF1 SH3BGRL MVP TRAF2 CNNM4 CCL2 KCNE1 NAV3 CCDC181 PTPN21 VDAC1 POLL GABARAP CXCL11 PKP2 TMEM214 RARS2 FBXO32 KPNA4 GTF2A1L AKAP12 ANKS3 CD96 GTF2B IL17RB EML5 RPL23 GNAS DCLK1 CEBPD EPHA7 ATP6V0C SMAD5 AKIP1 DNAJB2 SMIM1 LMNTD2 PTBP2 PIH1D1 RNF111 DCTN2 SPA17 YIF1A TADA2B CLIC4 RDH8 CXCL9 DUSP1 DNAAF1 RSU1 GSTM1 MPC2 SMTN FLACC1 MAU2 GRN CLHC1 DNAL4 SERINC5 NKAPL SOAT1 SYCP2 BAG2 IL10RB ATL3 JPH2 MAPKAPK2 HMCES CXCL1 GPNMB UPF3B LRRFIP1 CNDP2 FXYD5 FXYD1 GALK2 CAVIN1 ELOVL2 TGM1 IFNAR1 DNAJB11 RAD18 TAL1 POMT1 DNAAF4 S1PR1 CCDC80 EFHB RPL10 BCAR1 A3GALT2 SAMD11 FAM221A MARCKS UFL1 TMEM127 NFKB1 ASS1 HSPB9 ITGB8 RPL10A TMEM184A PPME1 PI15 CCDC39 IQGAP1 SEPTIN12 ACKR5 NOL3 OARD1 SPEF2 FAP SEC61A2 IGFBP7 ITGA8 NMI MARCHF3 GPX1 LOX HIRIP3 MYH10 ATPSCKMT DYNC2H1 ENKD1 DDR1 PJA2 TMEM134 DCUN1D1 DDX25 PPIB DNAL1 GRINA NLGN3 CDC42EP4 ETV3L CD276 PCOLCE CFAP52 DCDC2 UBN1 SDR39U1 ST3GAL2 TMEM176B SP110 EGR2 RNASEH2A RHBDD3 PEDS1 CCDC34 TTC29 SAMD4B DEUP1 DRC1 DMRTA1 ADAD1 CACNB2 SCRN1 RAB11FIP2 DPYSL2 CRTC2 ATG7 RNF166 ACTN4 GGCT ANKRD54 SERINC2 B4GALNT1 ADAM9 CATSPER2 EBAG9 CYP2U1 ACSBG1 MAN1A2 LDLRAD4 GPS1 B3GNT2 FABP9 B3GAT3 HMG20B GGA1 PRSS35 APBB3 UGT1A5 MYC ATP6V1G1 ACAA2 LRRC32 FIGNL1 NGLY1 HTR2A FANK1 LDHC PSAP G3BP1 ATP6V0E1 SEPTIN10 TMBIM1 NFYC DAAM1 RNF19B H2AC21 GADD45A TMEM80 CASP4 COL16A1 DNAAF11 PRTFDC1 RAB20 APOOL CATSPERT DNAI2 LCN2 DMD UGDH TANK IRS2 LZTFL1 MSH5 GOPC ELF1 SLC44A2 DAP STC1 DTX3 SMIM14 MRPL52 LITAF CCN1 TMSB4X GRK4 S100A11 COL4A1 TRIQK DPH6 JAM2 UBE2D3 SPOCK2 CAV2 TANC2 SELENOP NUP35 EIF2B2 SBSN RB1CC1 MRAS BOLA3 CFAP210 NT5C1A COMMD3 TXN TSGA10 DNAJC15 RDH10 IL34 MYOF RANGRF GSTA4 RING1 SNTB1 MYT1L TRMT10A ALDOA ID3 MTMR9 TBP IL18BP FBXO30 BAD CEP104 RFX2 BCL2L11 PRAF2 ACRBP LRRK1 PLET1 SLC25A10 LANCL2 DPY19L4 PRELID2 ALDH1A2 RCOR1 IFT122 SRSF12 ATXN2L ZDHHC4 PDE10A AGR2 KAT8 SLC39A1 TAF9 PFKP BPI NR2F2 TSGA10IP IFT88 SMC1B CPTP LRRC71 GYG1 DYNLT1 ZMAT2 LRRC36 UACA TTC21B NUDT18 RBL2 GPR19 GSTO2 COX6C IGF1 INTS13 SELENOS UCP2 KDELR2 RGS2 EMD FGF1 ISG20 FBXO43 DRAP1 FDX1 CMTM3 EDNRB MRPL58 GLYCTK STXBP5L LY96 EMILIN1 LSM6 ACTL7B GOLGA1 WNK3 RTN4 LMCD1 ABTB2 SBDS CD93 EEF1G DCX CCL3 AKAP17A COX4I2 MORN5 HGS FURIN GPR160 NFATC1 RNF114 SCD5 PER3 IDH2 THBS1 GRAMD2B PIGK TREX1 STAR PDE4D ADAM32 MAP1LC3B AGPAT3 GJA1 SMARCA1 NPY1R PAPSS2 CCDC97 CCNO CARM1 MPEG1 SFXN3 PDE11A RFESD RUNX1 NDUFV2 DNAJC5G CRCP CPM NHEJ1 SEMA4B C2 KY SLAIN2 EPPIN SAT1 LRRC2 CCNC SYT1 ENPP1 TDRP ARHGAP1 POM121L2 RAB31 COL18A1 SPAG16 PABPC1 IFT22 MIF4GD PSMF1 SLC11A2 FBXO27 HIF1A FOSB SORD SELENOT TOX4 IQCH PSMC2 MAPK3 CLDN23 CP LACTB DDR2 ARL13B ARL6IP6 TMEM107 SHC4 VPS25 BLOC1S1 CFAP45 MGST2 RHOJ GFUS PDLIM3 MYBL1 MTMR11 TMEM120A CEBPB LEMD2 ARG1 BAK1 MTCH2 DAB2 INTS12 ACOT7 USE1 HS6ST1 NPEPL1 TMEM100 DNM3 RHOB AKR7A3 PNMA1 MAP3K3 LDHAL6B PPP1R12B DLL3 STAT3 KATNB1 CYP7B1 CCDC92 RGS1 ATP5IF1 SPO11 GBP2 ERICH1 IFITM2 METTL25B AMZ2 ARF6 FAM50B G6PC3 BNIP1 CD7 PER1 TSC22D1 MLLT10 PDGFRB RBPMS GLRX CREB3 GAMT SLC35B2 IL11 NR4A3 HK1 NRBP2 MRPS16 HAGH DHX30 TRAF1 POLH THUMPD3 KANK2 TMEM209 LAPTM4A MMP2 TMEM231 UBE2M KLF2 CAPN1 ZBTB7B GFPT1 ZNF414 TYW5 DRC3 PACRG REEP2 PCSK5 RCN3 LGALS1 TESK1 EBF1 SLC30A3 ARMC8 SLPI PARM1 CD163 CALM3 EIF4E3 DUSP15 NME6 RSRC1 AKR1A1 SMG9 MICAL2 ARL6IP5 LRRCC1 RPS24 NDUFV3 S100B KCNJ8 GTF2H2 EID3 PBX3 SERINC3 H1-6 RIC3 CRISP2 GNAO1 UBASH3B EPAS1 STAMBP PCBP3 IFITM3 SULF1 MAK UBTD1 TRPC1 NUDT2 ARMC3 H4C14 RASSF8 PTTG1 EHBP1 CHCHD6 MRPL10 GLB1L CHMP1B SLC25A39 CENPK ART3 MYL6B ITGA5 DNAJB13 IL1R1 PKN2 COX7A2L EAF2 WLS TBC1D19 ADAMTS12 SLC7A11 CPNE8 SERPINB2 CLK1 C1QTNF1 STX17 CAPN11 ZNHIT2 TRIB1 SPINK8 SOD3 BCL2L12 TCEA2 RABL2A WT1 PTAR1 DNAH1 TMX4 PHYHD1 EXOSC5 AGO2 PTGIS TNS1 NEDD8 CD63 PRKAA1 SPRTN LRRIQ3 FMO5 SAT2 UIMC1 CD99 STYXL1 PSCA COPS9 MTG2 PFN4 FKBPL CAGE1 WDR31 EIF2S2 COX6B2 GSDMD NDUFB11 SPRY4 PHF7 MANBAL NLK COL4A4 SPARC IFI27 TGIF1 VMP1 MSN NARS1 CARD6 ARHGEF3 CARMIL1 TCEANC2 CITED1 TMEM129 ATXN7L3B TRIM14 LETM2 ELK3 PRRG4 SLC44A1 GPC2 MYL6 DPCD MRPL15 GPD1 LDHA EMP1 FBXO4 ISLR ISYNA1 NXPH3 RIN2 MUC1 NFRKB SERPINH1 KLHL10 RBMX PACSIN3 GABARAPL1 CLIC1 SLFN12 ZYX RADIL ID2 S1PR3 RARRES2 GMCL1 PSEN1 OCRL TRIM69 MAF PNISR DKKL1 PTPRN FZD1 PDLIM2 HIPK1 AAMP CCDC40 AKAP3 G6PD C1QTNF6 ACE PCCA F8 INSL6 IFT81 CBFA2T2 LYPD4 BCKDHA LUC7L2 ZFP57 CCDC42 CD82 SIRT2 NFKB2 PYCR2 TSACC HSD17B11 LY9 VASN SSU72 CD302 RPL23A TXNDC12 CDC42EP5 CYP1B1 LILRB4 NFATC4 AK8 HBA2 ZDHHC1 PIGP PPP1R42 DHX58 ACOT2 GBF1 DDX17 KDM4D KIF3B PTPN4 BCL6 LIMD2 RBP1 WDR83 CD59 CREB5 HJV SIRT5 LRRC46 ALKBH3 UGT1A3 TAF1D ZSWIM2 ADCY7 MMP9 RNF19A CBY1 WDR19 GOLGA5 DCAF6 LHX9 CRISPLD2 MICU1 ZMYM3 TOP2B STX8 SPON1 SWI5 SORBS2 YBX2 AKR1E2 ATP1B1 PAPPA CNN1 CX3CL1 NEK2 SLC25A5 CAVIN3 KHDRBS3 MAP3K14 PDZRN3 PDZD9 MEIG1 GBP5 SERPING1 LCA5L BSCL2 CCK CXCL14 MARCHF10 KIF27 POLD4 TTLL13 NUP50 BEX3 IER3 CENPQ CMTM1 FAM151B SEC16A ANXA2 PEBP1 MAPKAPK3 LYRM1 ACADSB PRPF38B TMEM38B NUP210L SAMD10 MANEA S100A10 EGFR SFMBT1 GSTT2 CLN3 RAB11A HSD11B1 MMP3 NHERF1 SLC41A3 AQP9 PDK2 PGAM2 CCHCR1 PMEPA1 AK2 RETREG2 NENF DVL1 TMBIM6 RPL11 DAXX P4HA1 ALG3 ZFP36 CDKN2C KCNK10 HM13 ORAI1
Column: mmc2.xlsx-Rat_Spc_Enriched-FEATURE_NAME_2
Caption: Table S1. Rat Spermatogonia Differentially Expressed Genes, Related to Figures 1, 4, 5A–5C, 5E, 5F, 6B and Table 1

Paper: PMC7797946 (part 1 of 5)
